Gene lists read by software from the paper's tables and supplementary files (Rummagene). Names were converted to human gene symbols, whatever the organism studied; row order is not kept.

Genes (166): POR, ATP4B, ECHS1, IDH3B, ACADSB, ALDH1L2, NDUFB7, PFKFB4, PPARGC1B, ADH1C, LHPP, ALDH18A1, ADPGK, NDUFS2, ALDH2, CYP4A22, PPAN, ACSL4, ACADM, HADHA, NDUFA11, NDUFV2, ACOX2, COX15, MDH2, ACO2, PPA1, NDUFC1, PAAF1, GAPDH, ECI2, COX5A, CPT1B, ALDH7A1, ACSBG2, ACSL6, NDUFA13, ATP12A, PFKFB3, PFKM, NDUFA10, ALDH1L1, ALDH9A1, SDHD, COXFA4, ALDH3B2, ACSL1, NDUFS6, SDHB, COX10, GCDH, PFKFB2, PFKL, NDUFA2, HADHB, ACADL, BPGM, MDH1B, ACOX3, ACADVL, CYC1, ALDH5A1, PDHB, ALDH4A1, NDUFB2, CS, ADH1B, NDUFS8, AKR1A1, GPI, PKLR, ALDH3B1, PFKP, CPT1A, EHHADH, NDUFB3, ALDH3A1, DLD, PFKFB1, COX11, DLST, NDUFC2, DLAT, PPARD, COX7C, OXCT2, NDUFB4, NDUFB1, ALDH6A1, MDH1, PPARGC1A, ALDH3A2, PGM2, NDUFA7, ACSBG1, NDUFV3, ADH1A, GALM, NDUFA5, HMGCL, ALDH1A1, PPAT, NDUFS7, ALDH16A1, ACAT2, NDUFA12, COX5B, NDUFAB1, PDHX, CPT2, PPARG, MINPP1, NDUFA8, ACLY, NDUFS5, PDC, ACSL5, OGDH, ALDH1B1, IDH1, GAPDHS, UQCRFS1, ALDH1A3, ACAT1, ACADS, NDUFB11, ALDH1A2, NDUFA3, NDUFS4, NDUFV1, ACO1, PPARA, NDUFB6, CYP4A11, ACAA2, ALDH8A1, ATP4A, NDUFB5, SDHC, GCK, NDUFS3, ECI1, ACSL3, CYP2U1, COX6C, ADH4, IDH3G, NDUFA9, OXCT1, COX17, AHR, NDUFS1, ADH6, COX7B, IDH3A, NDUFA6, HADH, NDUFB10, CPT1C, NDUFB8, PPA2, ACOX1, SDHA, NDUFB9, PC, NDUFA1
Column: 9259297.f13.txt--Supplementary_Table_4_Correlation_analysis_between_age_and_MMRGs_in_lung_control_group; 9259297.f12.txt--Supplementary_Table_3_Correlation_analysis_between_age_and_MMRGs_in_lung_cancer_group
Caption: Supplementary Table 4: correlation analysis between age and MMRGs in the lung control group  Click here for additional data file

Genes (168): IDH3G, SDHC, NDUFS7, OGDH, ALDH4A1, ALDH2, NDUFA6, NDUFAB1, OXCT2, ALDH3B1, OXCT1, CPT1B, PC, ECI2, ACADVL, NDUFA11, NDUFB1, PDHB, AHR, COXFA4, ALDH8A1, NDUFB4, SDHA, PPAN, PKLR, COX10, ACSBG1, CPT1A, NDUFA5, NDUFA1, POR, ECI1, PAAF1, LHPP, PPA1, ADH1A, PFKFB4, NDUFA2, PPARA, PPARD, NDUFV1, ALDH18A1, NDUFB2, COX5B, ALDH1A1, PFKFB2, ALDH3B2, ALDH9A1, ACO1, ACOX1, PDHX, IDH1, GAPDHS, NDUFC1, PPARG, PFKP, UQCRFS1, ACOX2, MDH2, CPT1C, PPARGC1B, CYP4A11, COX6C, ADH1B, ALDH6A1, ACADM, ALDH3A1, SDHB, NDUFB8, NDUFB3, ADPGK, GALM, COX7B, ALDH1L2, GPI, NDUFB5, PFKFB1, ALDH5A1, ACAT2, DLAT, DLD, PGM2, COX11, ACSL5, COX5A, ALDH16A1, PPAT, ACAA1, BPGM, IDH3A, ACAT1, PPA2, ACO2, ACSL3, GCDH, NDUFA8, IDH3B, ACADL, NDUFB10, ATP12A, PFKFB3, ACSBG2, MDH1B, NDUFA10, COX15, CPT2, ALDH3A2, COX7C, NDUFB11, NDUFB7, ACOX3, ACSL1, NDUFB6, ADH1C, EHHADH, MINPP1, NDUFS4, ACSL4, ALDH1A3, NDUFA3, NDUFS3, HADH, HADHB, ALDH7A1, AKR1A1, CYC1, PFKM, PPARGC1A, ACADSB, CYP4A22, PDC, NDUFB9, NDUFS8, ACADS, ALDH1L1, ACLY, SDHD, NDUFA9, ADH4, NDUFS6, NDUFA7, NDUFS5, NDUFS2, ALDH1A2, NDUFS1, DLST, PFKL, NDUFC2, ECHS1, NDUFV2, CYP2U1, HADHA, GCK, ATP4B, NDUFV3, COX17, NDUFA12, PPAN-P2RY11, ALDH1B1, ACSL6, CS, HMGCL, MDH1, GAPDH, NDUFA13, ADH6, ATP4A, ACAA2
Column: 9259297.f10.txt--Supplementary_Table_1_Differential_expression_analysis_of_mitochondrial_energy_metabolism_pathway-related_genes_between_lung_cancer_and_control_groups
Caption: Supplementary Table 1: differential expression analysis of mitochondrial energy metabolism pathway-related genes between lung cancer and control groups  Click here for additional data file

Genes (166): ALDH1L1, NDUFS5, NDUFB7, ACSL1, COX11, CPT1C, NDUFV1, NDUFA13, SDHB, COX7B, MDH1B, HADH, GCK, NDUFS3, PFKM, CYP2U1, NDUFA9, ACSBG1, PPAT, PPARGC1A, COX7C, NDUFV3, NDUFS7, PKLR, NDUFB11, ATP12A, ALDH1A1, ACAA2, COX5B, ACAT2, COX6C, ECI1, NDUFB6, PPARGC1B, ADPGK, AKR1A1, HADHB, HMGCL, ACSL3, ACADM, ADH1A, PGM2, BPGM, PFKFB4, NDUFS6, NDUFC1, NDUFB2, ACSBG2, ACADVL, ALDH9A1, ACADS, COX17, NDUFA10, IDH3A, ALDH16A1, NDUFB10, NDUFB8, ACAA1, CPT2, PFKP, ACO1, CPT1A, NDUFB3, PAAF1, ECHS1, PDC, NDUFB5, IDH1, ACLY, ALDH4A1, NDUFA3, MDH1, IDH3B, PPARA, GALM, ADH1B, PFKFB1, NDUFB9, NDUFV2, NDUFS8, COX10, PPA1, GAPDH, NDUFB4, GCDH, ACSL4, OGDH, ADH6, POR, NDUFA11, LHPP, DLST, SDHA, ACADSB, PFKFB2, ALDH3B1, PDHX, PPARD, CPT1B, AHR, ADH4, IDH3G, COX5A, ALDH3A1, NDUFA2, ATP4A, ALDH3A2, MDH2, PC, PPAN-P2RY11, UQCRFS1, ACSL5, HADHA, ALDH5A1, OXCT2, CYP4A22, ALDH6A1, CS, PPARG, DLD, ACOX3, NDUFS4, CYC1, ALDH8A1, ACSL6, GAPDHS, PPA2, ECI2, NDUFA6, ALDH18A1, NDUFA5, SDHC, ACOX2, COX15, ALDH1B1, NDUFA1, GPI, NDUFA8, ALDH7A1, NDUFA7, NDUFC2, EHHADH, PFKFB3, ACADL, COXFA4, ALDH1A2, ATP4B, MINPP1, NDUFAB1, ALDH1L2, SDHD, NDUFS1, DLAT, ALDH2, ALDH1A3, ACOX1, OXCT1, NDUFS2, ACAT1, CYP4A11, ALDH3B2, ADH1C, NDUFB1, NDUFA12, PFKL, ACO2
Column: 9259297.f11.txt--Supplementary_Table_2_Mutation_status_of_188_mitochondrial_energy_metabolism_pathway-related_genes_MMRGs_in_lung_cancer_and_control_tissues
Caption: Supplementary Table 2: mutation status of 188 mitochondrial energy metabolism pathway-related genes (MMRGs) in lung cancer and control tissues  Click here for additional data file

Paper: PMC8713050
